Paper: PMC8566729 (part 2 of 8)
Gene lists read by software from the paper's tables and supplementary files (Rummagene). Names were converted to human gene symbols, whatever the organism studied; row order is not kept.

Column: Table_8.xlsx-hsa-miR-92a-3p-1409_Validated_target_genes_of_hsa-miR-92a-3p_in_miRTarbase
Caption: (Supplementary Materials 7–9), and miR-92a-3p has the most target ASD risk genes (Table 1, **Supplementary Material 8**)  Click here for additional data file
Genes (1404): CCNI, COX4I1, CACUL1, HOXC8, PIK3CD, BCAT1, EDEM1, KCTD5, ZSCAN12, PITX1, BMPR1A, CDC6, BLTP1, BTG2, FAM20C, KANSL3, NSF, H3C4, DNPH1, FCSK, MRO, ENTHD1, PPP1CC, KDM6B, PTBP1, ZNF174, ZNF772, BID, TATDN3, RBSN, GXYLT1, ZDHHC24, TSR1, UCHL1, ALMS1, BAHCC1, HS3ST3A1, MYC, DAB2IP, PAX9, ZNF785, TUBB3, POMGNT1, CYBRD1, EIF4EBP1, PIK3AP1, ENO1, CTNNBL1, GNPNAT1, KHNYN, TONSL, HADHA, GAK, TENT4A, LXN, AGO1, RHOT2, NPM1, SLC25A32, HCFC1, PLXNA3, STMN3, AHCYL2, GLO1, EIF3G, DIDO1, XKR7, PLA2G4F, GPX3, SHPRH, HDGF, LRRC37A2, RCC1, BAG6, PPP1R3G, SLC12A5, UQCRFS1, YWHAQ, CYRIA, CARD6, SYNJ1, NUP210, SPTLC1, ALG14, KLHL18, SNRPE, UBE2H, TSPAN18, MAPK8, GFPT2, CD226, RPL22, CCND1, NUDCD3, CCDC57, SESN3, CBS, PPIL1, ARHGDIA, ELOF1, SAFB, AP5Z1, ELP1, B4GALT7, RRN3, CDK11A, CDK9, WDR26, RNPS1, SPCS3, NUP43, BCL9L, MYO1C, TBC1D8, AUP1, CRTC2, GOLGA8A, CYP7A1, CBX2, H1-10, ACAA1, LAMC1, CPSF6, PPARD, MYO1D, GTF2A1, CIDEC, VMA21, SLC25A38, FLYWCH1, CBFA2T2, DUSP5, MYBL2, CNEP1R1, PPAN, KIF1A, GRAMD1B, C1orf35, ABHD2, RTCB, NEMP1, KIFBP, SMAD7, PHF12, TFG, ZDHHC21, PDCD6IP, TRAPPC13, APOLD1, H2AC4, SLC3A2, VCPIP1, PNO1, SHE, MKI67, GTF2E1, FTSJ1, RPS23, SOCS5, MECP2, CLN8, PON2, HIPK3, IFITM1, PRRC2B, SEC24A, STK25, CERS1, RFFL, C1orf174, XYLT2, RPS14, CAMTA2, MAVS, PKDCC, DNAJC30, ARPIN-AP3S2, EIF5A2, SMU1, DDX6, MYL6, RPL7A, AFDN, RAB7B, PELP1, MOAP1, LRRC27, GAN, ZIC5, NUP205, CAPRIN1, SV2A, HEATR1, SERTAD2, CHCHD10, CD276, EIF4EBP2, SCD5, CARS1, SPATS2L, KPNA3, BTRC, BCL11B, MDM2, PSME3, HSP90AB1, CARM1, PDE4DIP, MBNL1, DNAJC21, C1GALT1C1, RNF44, STEEP1, RNF128, XTBD1, POFUT4, SLC7A11, RABGAP1, B4GALT2, POLE, CEP20, MYH9, LIMD1, FKBP1A, RGS5, CBX6, CD2BP2, NIBAN2, TGFBR2, TXLNA, PEBP1, LSM7, LMBR1L, RXRB, NRAS, KIAA1958, IRF2BPL, ERGIC1, ELOVL6, RPS25, MAPK1IP1L, CTLA4, ITPR1, GCNT3, SLC20A1, FBXW2, MRPL19, OPA3, EXOSC6, PMEPA1, NCAPH, CBR1, PRRG4, AP3D1, SETD1B, DHX30, XPOT, PRPS1, SKI, TNFRSF10B, FASN, PANK2, TTC5, ZNF267, PFN1, TNRC18, DNAJB12, ZBTB22, CKMT1B, PCBP2, E2F3, CCDC171, KIF2C, TBL1X, DSTYK, PARD6B, H2AC17, KLF2, MIGA2, IL17RA, KLHL3, NDRG3, SPRYD4, SELENBP1, PKN1, PPIB, KLHL11, ELF4, EIF3C, RPL3, ZNF629, MDN1, TYMP, SELENOT, AXIN1, DENND2C, MRPS21, UBE4B, MAP4, EDC4, EHBP1, SEC14L1, CBFB, DCAF16, SMC1A, MED19, MCM7, NLRP9, ITGA5, SLC2A6, GTF3C2, ZNF430, ACADS, ZMYND8, HSPA1B, REV3L, PKM, TP53, NUP155, QTRT1, NUGGC, KIF5B, CUX1, GPHRA, TACC1, SERTAD3, SCLY, CYP2C19, GATAD2B, AGO4, CCNE1, SREK1IP1, KLHL27, FBXW7, IK, CBX5, RBPJ, DYNLT3, SARS2, CHN1, UBAP2L, GATA3, SUPT7L, ZNF317, DDX5, KIAA1549, MAFG, SRSF5, ZNF75A, TP63, CLDND1, NUCLEOLIN, FAM135A, KLF4, LASP1, TMEM184B, GID4, USP28, RANBP2, ACTC1, ADAM10, KPNA2, SCYL2, COL4A1, ADRM1, TWF1, POGZ, FAM3A, BAZ2B, OTUD7B, PGPEP1, POTEG, PPP6C, PBLD, NOL4L, DHCR24, SMAP2, RAB36, SNX10, RPL27, HSD17B10, STAT2, DDIT4, ZNF264, CPLANE1, CNOT2, NEK6, LTBP1, TMEM239, FLNB, TBC1D9B, IRAK1, KDM3B, PFDN2, MPP1, MINK1, ELOA, ZNF503, LPIN1, TANK, DHTKD1, GUF1, NKAPD1, SPOCK2, KPTN, H2AC8, BMAL2, USP31, PTAR1, OAZ1, RLIM, SF3B3, SRFBP1, RAB3D, FAU, OSMR, WASL, RBX1, TTL, MFSD1, HELQ, USP13, HBB, TOB1, F11R, RP2, ARID4B, INCENP, CDV3, TMEM160, RRM1, NXN, UBE2Z, PSMF1, PTGR3, ATP7A, RAD51, BCS1L, RPS5, GOLM1, CUL5, NADK, C2orf69, FKBP8, GLYR1, MYZAP, ETV6, RRBP1, PSMD3, GOLGA8J, IL6ST, EZR, ZC3HAV1, MAPK9, PCGF5, FOXN2, AK2, TBCEL, AURKB, NDUFB10, POFUT3, C17orf75, CYP4V2, DOCK9, E4F1, FXR1, MAP3K4, CTC1, JAG2, PSMD2, PABPN1, F8A3, HSPA8, ZCCHC2, WDR81, DYNC1H1, PLCXD2, KLHDC10, TUBGCP2, H3-5, CIC, ACLY, NRXN3, STAT3, EDRF1, RPS3A, RPRD2, YIF1B, SCML2, CKB, NTHL1, GDPD5, TEX10, TLE3, TUT1, SUCLG1, PLCG1, ARID1B, CISD1, EP300, BMPR2, MBD2, SNU13, TMUB1, H2AC12, RPL13A, MSL3, NUCB1, CHCHD5, ESR2, AAGAB, SMG1, HACD4, GAPDH, NECAP1, PTGFRN, HSPBP1, ATP13A1, REXO1, LARS1, MEF2D, ARPC2, ILF2, AKAP10, TECPR2, KIAA1586, COA7, CTTN, SH3PXD2A, PYGL, BFAR, AEN, BSG, ARRB1, SNX9, TULP4, BTBD7, PEAK1, PHLPP2, NCAPG2, LDLR, RPL39, TESK1, PSMA4, CDC27, MTMR1, C12orf57, CDC5L, GANAB, KIFC1, PRC1, ANKS1A, RAD23B, GNG7, PKNOX1, RPL8, OGT, MFF, ORC5, MTMR14, DEDD2, FAM91A1, PIP5K1C, EMD, FAR1, CSDE1, PPP4C, HEATR6, CHEK1, FBXL19, CD180, PTGER4, GAA, ZNF276, PTS, PCNX4, PDAP1, ALKBH5, ZNF383, EPB41L3, RPS15, SHMT2, KPNB1, ELAC2, HLA-E, USP9X, DHRS7B, SETDB1, ZC3H18, PSMC3, H2AC18, ICAM1, PIP4P1, ABHD15, PURG, PHTF2, RBBP7, BCL2L11, METTL2A, EPHB2, KLHL42, SART3, G2E3, ZNF850, SKIC3, PDLIM1, C6orf62, VDAC2, SOX11, FASLG, NAA25, DLX6, GOLGA4, AGBL5, PAIP1, MAU2, AGMAT, SLC33A1, AARS2, ZNF24, OSBPL8, KCNC1, RANGAP1, DTL, ARF1, ASGR2, PLEKHA1, NFIB, SLC25A44, MT-CO1, SMAD6, PER2, POP4, STAG1, TENT5A, CPEB4, POR, RASA1, CNNM4, POLR2I, HMGB1, PXN, IFT54, MAPRE1, TALDO1, ITGB8, GSK3B, AGPAT5, CCDC181, ATP2A2, XRN1, HNRNPM, SLC25A33, SPEN, SH2B3, IQGAP1, RIOX2, EIF3K, ELOB, MLF2, PWP2, POLRMT, ALKBH4, SZRD1, ARID1A, MYLIP, CDC42SE1, GTF3C1, SERINC1, SYNPR, TPM3, TCHP, ZNF354B, CLIC1, NSMAF, DUSP11, RPS10, DHRS3, TUFM, RPL18A, DAND5, TNPO1, DENND5A, LRIG1, DCAF12, DYNC1LI2, SACK1G, CCSAP, PSMD5, OCIAD2, ACTR1A, PTPN13, ZNF492, SUPT5H, CDH1, KIF20A, FLCN, VPS54, TUBA1C, CD2AP, PDIK1L, RSBN1, RPS24, ZBTB34, LARP1, NFYB, ZC3HAV1L, PRXL2C, SMARCA5, H3-3B, RNF121, WNT5A, SRPRB, ZNF157, SNN, ZFYVE16, NTPCR, NKX3-1, DNAJC27, GEMIN6, THUMPD1, MORC3, ZNF622, SLC9A1, MYEF2, ZFHX4, WRNIP1, MAP2K4, TIMCC, FHIP2B, PRELID1, ATXN1, ABCA3, ITPRID2, CEP85, SLC12A4, NIBAN1, SNRNP70, CELSR1, NBR1, TRMT2B, RNF103, XPO1, IRGQ, PURB, RPL9, GRAMD2B, DDX3X, TGFBRAP1, TUBB, EFNB1, ESD, NOC2L, TGFA, ACTB, CNIH1, SLC10A7, C11orf24, CAD, HNRNPLL, PGAM4, DMXL1, CIT, DNAJA3, VHLL, VANGL2, FBXO45, CCNQ, RAB11A, ZNF551, KIAA1671, PAWR, PPP6R2, DDX56, HMGA2, TSC1, IKZF2, CHAF1A, CA5B, PFKM, FAM168B, EIF2B2, MCF2L2, MED16, ASS1, DOT1L, ANP32E, RABGGTB, HDAC1, SLC37A3, CC2D2A, MCM3, TAOK2, TRAPPC2, FGF2, PLEKHH3, IPO5, XPR1, GGA2, TFAM, OR2A4, SMARCD2, DYNLL1, OGFR, GBP4, TMED9, CTDSPL, TPT1, CASD1, HECTD1, ATOX1, PDIA4, PBX2, DENND4B, IBTK, IARS2, DYRK1A, LILRA2, MFN1, FAF1, NDUFV3, PRR14L, TLR3, SUGP1, FLNA, PITRM1, FMN1, KMT5B, ZNF420, ATP5F1A, PTEN, ZNF721, SRRT, IFT22, PSMA7, DDX23, DCP2, ARL2, ATP1A1, RARS1, GARNL3, SHOC2, RPS28, CASKIN1, POLQ, WDR37, NFKB1, IKZF1, MEF2C, CLTA, MAML1, CSPG5, PTK7, RCN3, SHC3, GOT2, PTGES2, SMC3, APOBEC3F, YBX3, BMP8A, C21orf91, GSTP1, BRCC3, KHDRBS1, NEK2, EIF2AK1, MAP3K6, CCDC6, RCAN1, RIC8A, ATP2B4, ADAMTS1, NPC2, ZFYVE26, CMTM6, CNOT4, EIF3B, KHSRP, SCARB1, GM2A, COL4A2, U2AF2, CHST9, ORAI2, ALDH9A1, NARF, MCCD1, CAMKV, MAP1B, DDRGK1, ERAP1, MTMR10, NLE1, ATXN7, METTL2B, HERC1, COPG1, TRIP12, COG3, MRPL32, TTC32, SUCLG2, ARGFX, NUCKS1, ANKH, CLNS1A, NDUFA7, COPS6, UFSP2, EFTUD2, KMT2D, CCDC86, TNFRSF13C, DDI2, AP2B1, NHSL1, DCTD, MTF1, SCAF11, RPL23, ATAD3A, ZNF17, GGCX, SLC7A1, TCOF1, AMMECR1, SRF, ZNF134, HIVEP1, PCMTD1, PAFAH1B1, CPEB2, RNF4, ZNF507, BAK1, KANK2, UBAC2, BTAF1, ARPP19, EBP, ABL2, CRBN, GCHFR, IGSF1, AURKA, MTHFSD, BICD2, MEN1, ME2, MPG, LY6G5B, URB2, KANSL2, NACC2, PSMD11, WDR19, GOLGA3, MAST3, ATP5F1B, APPL1, RNF123, RBL2, KCNC4, RAB8A, EIF2S3, KATNIP, FNIP1, SLC4A2, NF2, RUVBL2, PCBD2, MRPL3, RASA3, LONRF3, PTP4A2, PPCS, NAB1, VARS1, UBR1, HOXA13, SNF8, ATXN2L, CYP20A1, PSMB6, TPRN, PFDN6, IPO7, ZNF607, ZNF695, SGK3, PHLPP1, CCAR1, AMOTL1, PSMB1, LMNB2, NCDN, C5orf24, WDR18, BBX, AMD1, FKBP14, RPL15, SIN3B, FNDC3B, TLR10, SLAIN1, MYH2, PPP2R2A, MYCBP2, TOM1L1, RECQL, NMD3, HMGCS1, CD69, MCOLN2, DDAH1, GATA6, TMF1, FKBPL, QNG1, QSOX2, NR1H4, KIF18B, PPP1R37, LCOR, HSPH1, HMGXB3, TTLL7, AIDA, RAVER1, RBM10, NPLOC4, CCT7, ANXA11, COX20, DIAPH1, GLOD4, MKRN2, MACF1, CSTF2T, CCNB1, DOP1B, HGH1, DENND6A, UCK2, FCHO2, RPLP1, CDKN3, KLC2, TET2, OPTN, BLTP2, HIP1R, RPL24, TOR1B, PA2G4, CHST1, TUBB4B, PDS5B, ZNF282, ZFP62, TERF2, LHFPL2, MRPS16, RNF2, DDX17, RTL10, MKNK2, PDZD8, SLC25A3, EEF2, IFT172, MAN2A1, EPHA4, ANKLE2, SLX4, GEMIN2, TRIO, CDC20, LDLRAP1, TFPI, EGLN2, H4C3, SIN3A, OSBPL2, NUFIP2, VPS4B, RRP9, SSX2IP, MLX, CES2, STK4, ATM, ZNF598, NFE2L1, ACAT2, PPP2R1A, PRR12, HNRNPF, PHACTR4, TRAM2, ZNF703, ENOPH1, DUSP10, SAP30, METTL16, PPP1R12C, NPY4R, RBMS2, CDK5R1, MED7, GIT2, LETM1, AHCYL1, DBT, H1-4, FYCO1, KDELR1, HES1, TUSC2, POLR2L, EID2B, GHITM, BCL9, RBM28, MYO5A, RHEB, SOX4, CTSB, MYO19, ANKIB1, PDXK, RPL11, KAT2A, ZNF776, BRMS1L, NIPSNAP2, REL, ARHGEF25, COL18A1, ASAH1, GOLGA8B, MIA3, HMGCR, TAX1BP3, TLN1, HAUS1, DDX39A, HOXA5, MRGBP, DNAJB9, THBS1, EPHA7, DNMT1, ARCN1, DHX16, WDR6, CHCHD2, CAPZB, FRAT2, WIPF2, RNH1, CDK16, SAP30BP, SHISA5, ABCF2, CDC25A, CHTOP, RAD21, SASH1, QSER1, FZD6, P4HB, RANBP6, FKBP9, LRP6, POLR3A, RORA, SURF6, ESRP1, RASAL2, KLHL36, NT5DC3, SIPA1L1, HNRNPA2B1, BTF3, MUC21, OTUD6A, MFN2, KDSR, BLMH, PARK7, ATP5PF, ZNF277, TXNDC15, TSPAN31, TRAPPC11, CCSER2, ATF7IP, ISM2, TMEM161A, SGPP1, CEP97, SMAD4, EXOC5, WEE1, ZFYVE21, CORO7, DHX8, BLTP3A, SCARB2, LAMP2, NDST1, CPEB3, TRMT61A, GABARAPL2, SCD, RCC2, UBXN4, ERGIC2, GABPA, CNOT1, IPO4, TOR4A, SLC6A8, CYTH2, KPNA6, LAX1, VBP1, AP3S2, IGF1R, EIF3I, PTPRJ, ATP11A, CCL8, HYCC2, NOTCH2, APOBEC3C, JMJD6, EVI5, CYB5R3, STARD7, COX18, EPM2AIP1, FHOD1, CPTP, TANC2, OTUD3, KIF1B, IER3IP1, UGDH, RPS15A, SACM1L, ATG16L1, BPTF, PPP1R3D, ZWINT, CXCL16, TRAP1, EIF4B, PRPF8, TOB2, RPS8, ZNF224, TRIM36, RBFOX2, SRPRA, ENTREP3, SETD5, DIPK1B, CD59, TUBB2B, MED29, ZNF687, CDC37, EIF6, DNM2, NDUFA5, ETFA, POLR1G, MTFP1, UBE2R2, TENT4B, SLC39A14, GRAMD4, EFNA5, PSMG3, TTC7B, MCL1, EIF4G2, MRPL9, RAB8B, SIRT1, GATAD2A, JOSD1, POLI, CDK1, GALNT7, GOLIM4, PRKCA, NKAP, EEF1A1, PITPNA, SNRPD1, GULP1, HSP90B1, ITPR3, ERH, ZDHHC5, PIGS, SREBF2, CRTC3, TMCC3, ZNRF3, MYBBP1A, NSFL1C, ZNF84, TMA16, SCAF8, NFATC2IP, TPD52L3, CLSPN, TRIM28, GPBP1L1, CFAP263, ZNF417, KLHL14, TPPP, NPTN, NAPRT, EARS2, STX3, DAZAP1, RNF40, PHF13, USP10, HOGA1, TRAF4, SARAF, H2AC6, G3BP2, TMEM33, EIF1, ACACA, MRS2, ZNF98, RELCH, TMEM44, ZBTB8B, UNC13B, UVRAG, MYO6, BCAT2, CCDC186, CLTC, SLC25A36, KLHL15, TKT, MRPL2, TIRAP, GNAQ, PPIC, YIPF4, DTWD2, ARFGEF2, WDR1, FKBP4, MYO5C, WDR83OS, UPF2, CREB3L2, ZNF460, TAF8, INSIG1, NSD2, TMEM41A, BRF1, YIPF5, KCTD7, RSPRY1, R3HDM4, RBM27, CACFD1, HDAC2, SLC39A6, PLEKHB1, KAT2B, ZFC3H1, RPAIN, DUS2, ORC6, SLC25A16, SIK1, POLR1F, TEF, RIOK1, BRD2, HIPK1, SURF4, RPA2, HP1BP3, STEAP3, SF3A3

Column: Table_8.xlsx-hsa-miR-92a-3p-118_Autism_risk_genes
Caption: (Supplementary Materials 7–9), and miR-92a-3p has the most target ASD risk genes (Table 1, **Supplementary Material 8**)  Click here for additional data file
Genes (118): NFIB, UPF2, ATXN7, BTRC, NSD2, CNOT1, SIK1, BTAF1, BAZ2B, ASS1, TRIP12, TET2, ZFYVE26, SRPRA, DLX6, SPEN, KLC2, KDM6B, ESR2, ILF2, UBE2H, CAPRIN1, CSDE1, TAOK2, KCNC1, PHF12, ATP1A1, KIAA1586, EXOC5, TBL1X, KMT5B, THBS1, POMGNT1, EIF4EBP2, ARID1B, SLC33A1, PTEN, OGT, SUCLG2, SETD1B, SLC12A5, PITX1, SIN3A, PLXNA3, USP9X, KIF1A, ACTB, MSL3, PAFAH1B1, C12orf57, TANC2, UBR1, NUP155, SMAD4, RORA, RBM27, STAG1, MYH9, RNPS1, EPHB2, NRXN3, DHX30, TSC1, RLIM, DDX23, PTK7, SETD5, GLO1, CIC, SLC6A8, PER2, CLN8, SASH1, AGO4, KAT2B, MTF1, SIN3B, TERF2, PRKCA, DYRK1A, KPTN, CD276, PRR12, SYNJ1, DYNC1H1, RAD21, ZMYND8, MYO5C, MECP2, XPO1, HCFC1, AGO1, MYO5A, LDLR, MEF2C, IRF2BPL, CUX1, SKI, SMC1A, NDUFA5, EIF3G, EP300, SETDB1, CBS, KDM3B, HNRNPF, ITPR1, POGZ, POLR3A, WDR26, DDX3X, TRIO, SMC3, GSK3B, CPEB4, GAN, IL17RA, RHEB

Column: Table_8.xlsx-hsa-miR-103a-3p-453_Validated_target_genes_of_hsa-miR-103a-3p_in_miRTarbase
Caption: (Supplementary Materials 7–9), and miR-92a-3p has the most target ASD risk genes (Table 1, **Supplementary Material 8**)  Click here for additional data file
Genes (452): SNCG, SOWAHC, XPC, DECR1, UBE2B, SLC25A39, SLC9A6, RUSF1, SHOC2, RIF1, TM4SF1, XPO7, ZDHHC16, SETD1B, LCOR, EXOC5, UBE2R2, CYB561A3, KDELR1, GABARAPL1, TMEM100, MYBPC1, AGO2, SLC2A3, MRPL51, FMC1, ZNF622, VCAN, SON, RSL1D1, TLK1, MAP4, POLD3, CDV3, ALDH3B1, CYP2C8, KIF5B, SCAF1, YIF1B, TWNK, RACGAP1, RIC1, NDEL1, FURIN, PURB, ATP5MC3, SIRT4, NACC1, PPIL1, TNRC6B, NRBP1, PEA15, DNAJA1, PAWR, TWF1, ZFHX3, AXIN2, CAMSAP1, GATAD2A, CCT3, TMEM43, SMAD7, KLHL18, TULP4, FAM229B, PRDM4, RAB1B, STK38, DESI1, PTPN3, CNNM2, FKBP1A, STAMBPL1, IPPK, IDH3A, MIB1, CAAP1, CITED2, SLC35B2, JOSD1, CDK6, SYNRG, LASP1, RNF144B, PDE4D, MTFR1L, HOXD13, FGFRL1, E2F7, ZRANB1, BTLA, FEM1C, SLC6A9, RAD21, WEE1, JAKMIP2, ARF6, PPP6C, ZNF606, ZNF623, SMARCA5, ADAM10, RNMT, ZNF284, ENPP2, RFK, LUC7L, ABL2, ALG2, FLCN, DICER1, IRF2BP2, B3GNT2, SNX16, CREBRF, ZYX, ZBTB8A, DST, LBR, GPR180, RIMS3, CDC37L1, NUFIP2, WNT3A, SH3BP5, FOXC1, CSNK2A1, TRIQK, SDCBP, CRKL, KIF23, CYRIA, PAFAH1B2, RAMAC, SERPINB5, CDCA4, PRKAR2A, AVL9, CFAP45, CD274, ATG14, CDK2, PPP2CA, HDDC2, GSG1, OSBPL3, EFNB2, TM7SF3, SF3A1, SLCO3A1, CCNT1, PPP2R5C, ZBTB34, ACTR2, DNAJC10, DOCK11, ADORA3, NACC2, TGFBR3, CAMKK2, RPS24, GNAT1, GGA3, DAPK1, MED13, ZCCHC14, GNG12, CCNE1, CDK1, ING1, NSF, NUCKS1, ASH1L, NAA15, YWHAH, CAB39, LAMP2, PPP1R11, CDC42SE2, MTF1, GNS, PRKAB2, SLC28A1, DUSP14, OTUD7B, C11orf58, MEF2D, HELZ, SSU72, UBR3, GOLGA8B, TSLIG3A, YIPF6, HIC2, UTP25, GTPBP1, STK33, LARP4B, BFAR, FAM171A1, SF3A3, INSIG1, ARL4C, AP2A1, MTMR4, SLAIN2, SALL1, C1orf21, POLDIP2, RAB10, SLC30A7, ZNF273, ARL3, MYCN, AADAT, RBBP6, FAM9C, SIPA1L2, HAUS3, PNISR, KCNG3, TAF13, LATS1, SREK1, G3BP2, GNAI3, MEX3C, RPRD1B, CCDC83, PER1, TSC22D2, DNAJB4, STX6, ZBTB38, FZD6, PURA, GLRX, LUZP1, OGT, ZNF449, IGSF3, IFT74, CKAP5, PAGR1, DMPK, RS1, MIS18BP1, REL, GPRC5A, PPP6R3, PAG1, UBFD1, AEBP2, NFIA, BCKDK, ARIH1, SMARCE1, MT1E, MYO5A, YAF2, PNPLA6, N4BP1, PLEKHF2, DYRK2, NNT, DHX33, ACVR2B, CLIP1, CYSLTR2, CPEB2, NIN, GLP2R, CAPZA2, PPP1R16B, MYB, SFRP4, CEP55, ZNF585B, MLLT6, SYS1, CDC25A, SPATS2, PLEKHA1, NPY4R, PPP1R12C, SRSF1, UBE2Q1, SEMA6A, ODF2L, MCM7, DEPDC1B, PRR14L, SPATS2L, OIP5, ZNRF3, CA12, PLPBP, CAV1, YRDC, CALU, MTHFR, OPRM1, PPIG, ARGLU1, CACNA1C, GCC1, SLC39A10, HCFC2, ARL8A, GOLT1B, KLF4, H2BC21, ENPP4, CARD10, PIK3R1, OLFM4, SLC35A4, EXD2, GABRB1, TTLL5, PABIR1, HAPSTR1, TARBP2, ANKFY1, TPD52, PABIR2, EPC1, ZNF100, ZNF680, ID2, SAV1, RECK, AGO3, USP42, HOXA3, ELK4, CKMT1A, ZNRF2, ITGA2, GPCPD1, BNIP3, CPEB3, TMEM170A, EI24, RPN1, EIF1AX, SPRED1, VEZT, IVNS1ABP, HOXC10, TK1, L2HGDH, GOPC, EDC3, MTMR3, CDADC1, MPDU1, CSNK1G3, AMOT, TLE4, BCL2, LIN7C, PDZD8, CUL4A, KPNA1, AGO1, KCNC4, RAB23, RNF168, HNRNPA2B1, CPSF7, TRIM35, TBC1D12, RUNX1T1, PAQR3, PTEN, AGFG1, NUP50, C2orf42, ADGRL1, LRIF1, UBN2, RNF217, FYRD1, TFAP2A, CD180, GNB1, CREB1, SVIP, ATP13A3, RPS6KB1, NUMB, USP15, SNTB2, PDK4, POMGNT1, ERN1, ATG9A, BAZ2A, EML4, EN2, SYNJ1, SUN2, DVL1, ITM2C, RRAGC, PIP4P1, KATNAL1, PIEZO1, HPRT1, TIMP3, MYO5B, RUNX2, PLAG1, RCC1, VPS4A, ZBTB10, RPSA2, GPD1, PHC3, MAP3K7, EFTUD2, KIF5A, FGF2, MDM4, MPLKIP, STK40, PHKA1, DMTF1, DNAJC9, CDK17, FAM89A, TJP1, TMCC1, PHF19, IFNGR2, ENTPD1, ORC4, FCF1, YTHDC1, PLSCR4, SLC52A2, ADISSP, ATG12, NUS1, ZHX1, CYP26B1, RAD51, TMEM255A, ABCF2, FBXW7, TBPL1

Column: Table_8.xlsx-hsa-miR-103a-3p-40_Autism_risk_genes
Caption: (Supplementary Materials 7–9), and miR-92a-3p has the most target ASD risk genes (Table 1, **Supplementary Material 8**)  Click here for additional data file
Genes (40): SETD1B, DMPK, EXOC5, PTEN, NAA15, SON, AGO2, MYO5A, CACNA1C, AGO3, MED13, SLC9A6, PAFAH1B2, BCL2, BCKDK, POMGNT1, PER1, SLC25A39, NACC1, ASH1L, TNRC6B, XPC, OGT, DAPK1, MTF1, RIMS3, DST, ADORA3, KATNAL1, MTHFR, PPP2CA, CSNK2A1, DVL1, RAD21, NFIA, AGO1, MIB1, SYNJ1, USP15, UBN2

Column: Table_8.xlsx-hsa-miR-193a-5p-57_Validated_target_genes_of_hsa-miR-193a-5p_in_miRTarbase
Caption: (Supplementary Materials 7–9), and miR-92a-3p has the most target ASD risk genes (Table 1, **Supplementary Material 8**)  Click here for additional data file
Genes (56): RPL41, QNG1, RTL8A, PKMYT1, ERBB2, PLCXD2, SURF4, NCBP2, METTL8, RBBP6, RPL35A, MLXIP, OLFML2A, IGF2BP1, TMEM245, IARS1, PTPDC1, CEP126, NUP210, ARSD, TRIM25, BDP1, NLN, GDE1, TFAP2A, ING5, PLXDC2, PRORP, DAZAP1, REPIN1, KLF13, CSNK2A1, ZNF875, MYO9B, PPIC, MAVS, CEBPA, LRRC40, CIAO1, TFDP2, TP73, MRPS23, FGF19, TOMM70, WT1, SRR, SLC49A4, GSKIP, ZC3H7B, MTOR, PCSK9, PIK3R3, FAM20B, NAA20, CEBPG, NXPE3

Column: Table_8.xlsx-hsa-miR-574-3p-27_Validated_target_gene_of_hsa-miR-574-3p_in_miRTarbase
Caption: (Supplementary Materials 7–9), and miR-92a-3p has the most target ASD risk genes (Table 1, **Supplementary Material 8**)  Click here for additional data file
Genes (26): TGFB1, PIN1, TLNRD1, AMOTL1, MKRN1, C2orf72, RXRA, IRF4, RAC1, KCNK10, SMAD4, CPLX2, IGLON5, EP300, USP31, PRMT1, LHFPL4, TMEM178B, PEAK1, CUL2, CKS2, LHFPL3, CLTC, PHEX, EGFR, PDZD2

Column: Table_8.xlsx-hsa-miR-3135a-51_Validated_target_gene_of_hsa-miR-3135a_in_miRTarbase
Caption: (Supplementary Materials 7–9), and miR-92a-3p has the most target ASD risk genes (Table 1, **Supplementary Material 8**)  Click here for additional data file
Genes (51): KCTD5, ELK1, CCND1, IMPACT, PCMT1, SYNJ2BP, EDC3, SYNPO2L, ERCC1, WDR12, DESI1, PLEKHG5, KLF10, CEP104, TOR4A, IKZF3, DYRK1A, GTF2B, GSTM4, KNSTRN, PPM1D, CDCP1, SLC16A3, GDE1, DNAL1, QNG1, SETD5, RAD54L2, ARSK, ELAPOR1, SLC2A5, AGBL5, GINM1, PGM2L1, PRMT1, COX18, SELENON, MARCHF6, RNF115, TNFRSF13C, KLHL28, TMEM214, KIAA1143, SRRD, GMCL1, SLC8A1, TAF11, BTBD19, ZNF71, ARHGEF18, SLC7A5

Column: Table_8.xlsx-hsa-miR-3135a-5_Autism_risk_genes
Caption: (Supplementary Materials 7–9), and miR-92a-3p has the most target ASD risk genes (Table 1, **Supplementary Material 8**)  Click here for additional data file
Genes (5): PPM1D, SLC7A5, DYRK1A, SLC16A3, SETD5

Column: Table_8.xlsx-hsa-miR-106b-5p-1091_Validated_target_genes_of_hsa-miR-106b-5p_in_miRTarbase; Table_7.xlsx-hsa-miR-106b-5p-1091_Validated_target_genes_of_hsa-miR-106b-5p_in_miRTarbase
Caption: (Supplementary Materials 7–9), and miR-92a-3p has the most target ASD risk genes (Table 1, **Supplementary Material 8**)  Click here for additional data file
Genes (1084): APC, GPR137B, PPP1R15B, RAB5B, WDR53, CEP72, DNAJC13, PPIA, NPNT, CCDC198, RPS14, COX6B1, MTMR1, ZNF354B, TRIP10, SAMD9L, PMAIP1, MELK, PIP4K2C, TUBB4B, MECP2, CLTC, KATNAL1, AGFG2, LARS1, FAM89A, ZNFX1, CXorf38, PKNOX1, VDAC1, FBXW2, TTC9, ATG14, YTHDF2, POLQ, KMT5B, COIL, AP1G1, TMEM9B, ATP2B1, TMEM127, KCND3, CABP2, PANK3, CADM2, ZNF682, CCSER2, NID1, GTF2H2C, ZFYVE21, LYSMD3, HUWE1, DHODH, WDR73, USP32, MINK1, GBP3, CSNK1A1, SOX4, SPTLC2, TTPAL, PRRG4, UBE2V2, SPAG1, DPP9, NFIB, ETF1, ZNF7, FEZ2, PDE4C, ATP6V0E1, RLIM, KCNA7, RABEP1, MIXL1, HSPA8, FOXK1, HMGB3, ISY1, GABBR1, POLR3A, FOXC1, ANAPC7, ZNF454, GTF2IRD2, AGO1, WASL, SP4, ZBTB37, CMPK1, ZNF562, CEP170, CRTC3, GNPTAB, KLF6, ATAT1, RREB1, FOXJ3, RPL18A, TMEM64, COX19, SALL3, NABP1, RCCD1, REV1, KAT2B, EEA1, STX6, ZNF665, HIF1A, C6orf120, PDGFB, SLC25A33, NAA50, FNBP1L, TENT5C, PARD3, ATP1B3, TET3, ACBD5, GPM6A, BTN3A3, PATE2, UNC45A, ZC3H12C, WDR89, PXK, EFCAB14, SLC25A5, MTPAP, TLR2, ZBTB39, PRPF4, HSPA1B, GPAM, ARHGAP42, PRMT3, MTR, ATG2B, UBXN2A, PITPNA, IFIT5, RFK, MSH3, BTN3A1, TMEM38A, RUNX3, PHLPP2, CYBRD1, ARCN1, MTRFR, EIF2B2, NAGK, MCC, SLC22A23, GABPB1, SANBR, SCAMP5, H2BC11, HYPK, ADH5, PTPDC1, BHMT2, GOLT1B, GATA6, AAK1, CDC42, U2SURP, JPT1, HMGB2, LUZP2, MTHFD1, FRS2, TSKU, STK17B, LRP12, ZNF587, STX12, TNIP3, PTEN, PTP4A1, USP16, C15orf40, WDR37, VPS26A, BBX, PNPLA4, ADAT2, NUBP1, SLC6A4, PDRG1, STAT3, FBXO22, DUSP18, TLR7, ACIN1, ACADSB, FICD, DYNC1LI2, CTDSP2, SP2, BLOC1S3, TMEM100, OXR1, PLEKHO2, RBL2, GINS4, MSH6, KCNMB1, DNAJC27, DNAL1, CHSY1, FBXO10, RAB22A, RBM12B, POFUT3, UQCRQ, APP, TRIM32, SMAD5, ZBTB5, LASP1, LRPAP1, PLXNA1, RNF216, KIAA1191, OR52K1, MAT2A, BNIP2, ANKRD13C, SLC52A3, FAF2, TNFAIP1, M6PR, MICOS10-NBL1, KAT7, UXS1, SNAP47, AKR7A2, RAB11FIP1, TRAPPC14, PTGFRN, LDLR, SLC12A6, QKI, SOCS7, MRPS10, AKAP11, HAS2, IQSEC1, USP48, PTGES3, CRISPLD2, SPATA46, TAF6L, PDPK1, GBF1, SPCS1, SLC30A1, SHOC2, ZNF446, AP2B1, ASAP1, KLHL28, ZBTB18, BTBD7, ANKFY1, MARCHF4, PARD6B, LZIC, DENND11, KLRD1, SF3B3, ACOT9, JAK1, IGDCC3, CYBB, WSB1, CBX8, TSR1, FZD9, LAPTM4A, RPL17-C18orf32, TMEM131L, PNRC1, PVR, ANKS4B, ZNF426, RABGAP1L, SCD, DNAJB4, SOD2, MASTL, DNAJB13, FBXO31, ZNF777, DUSP2, APOH, ZNF514, ELAVL2, EIF2S1, NRBP1, SMAD6, NBL1, CERCAM, MFSD2A, ABCG8, ACSL4, BTN3A2, CASP8, GNS, KIAA0232, TRIOBP, MYO1F, ZBTB9, ENTPD4, TRAF3IP2, CHD9, NR3C1, NFAT5, MTMR3, UGP2, DNAJB9, CPOX, PHTF2, RNF19B, CNOT6L, LY6G5B, SGMS1, CNKSR3, ATXN7L3B, SACK1D, SAMTOR, SLC4A7, PPP4R3B, MAN2B2, SUGP1, ZNF532, NACC2, UBFD1, PCNX2, MYLK3, SLC25A44, LIMA1, AFF1, TMEM196, ARHGEF18, TMEM245, CBX5, PAK6, FBXL7, GLO1, BRWD1, ORMDL3, SCAMP2, KDM6B, MORF4L1, PCMTD1, ADD1, ACOX1, HOOK3, HAUS8, MYPN, MICB, NUDT3, MOSMO, FEM1B, DCUN1D1, MAPK9, MIDEAS, H2BC5, MFN1, KANSL1, E2F1, RBM41, SH3BP5, FEM1A, SESN1, HS3ST1, RFXANK, ARAP2, VTI1A, ZBTB25, EIF3F, MIDN, CCL1, RPS27A, PPM1B, DCTPP1, FMNL3, PTPN4, FOXK2, XTBD1, CAVIN1, RB1, CHIC1, ATAD2, RRAGD, B2M, COMMD6, TNFSF11, CAMK2N2, MMADHC, SYNPO2L, PPP1R3B, SLC16A9, PPP1R12B, FJX1, BZW1, KPNA6, MYH9, FAXC, SON, PLRG1, CD28, GRK7, TNKS2, RANGAP1, CCDC125, GID4, SENP1, TM4SF5, SIKE1, C14orf119, CLOCK, DGKD, HNRNPR, FEM1C, FAM171A2, XIRP2, PFDN6, ABHD17C, ICMT, TXLNA, SSH2, SLCO5A1, EREG, DDHD1, RAB42, CENPQ, RPL7, TWF1, DAB2, SRSF2, ARHGAP12, PHAF1, PPP6C, ZBED1, RUNX1T1, UBOX5, DIS3L, ZNF385A, BAMBI, EEIG1, TGFBR2, SH3GLB1, KANK2, PPP4C, HMMR, FYCO1, ATG16L1, TRIM41, PHF6, MED16, ZYG11A, EMC1, SAMD8, TMEM138, CPT1A, POLR1B, RPRD2, EPS15L1, E2F3, HTT, FXYD5, AFP, MFN2, ZFYVE26, MAK16, YBX1, CHURC1, ZDHHC20, CREB1, GRPEL2, SLC30A7, SLC5A3, SLC35F5, TFAM, GPR155, FAM241A, RUFY2, SGTB, DDX23, PCBP2, RAD23B, FKBP14, VCPKMT, TSC1, ICA1L, EXO5, DPYSL2, TMEM200C, MANEAL, NPAT, TNFRSF21, NUGGC, TXNIP, WIPF2, PRICKLE4, SMAD9, KMT2B, MIMS1, SIK1, TIMM17A, GPR183, SSX2IP, TPRG1L, ZFYVE16, ZNF280C, EPHA4, PRRX1, USP28, RMND1, LRRC58, ZNF417, GEMIN8, DORIP1, F2RL3, PRKAR1A, UBR5, OCRL, PRRG1, FOXQ1, KCNB1, TRAPPC10, CMTR2, RAB10, TRAPPC2, C18orf32, IRF9, HYCC2, ATL3, LDHD, CCND2, ZBTB33, RHOC, TAX1BP1, LAMTOR1, CENPM, REST, OSTM1, RHOBTB2, LRRD1, SYT4, TMEM134, KLHL27, CDIN1, ZNF280B, OPRK1, TANC1, NETO2, TWIST1, EZH1, LTAP1, CDKN1A, ATG2A, ZNF770, WNK3, WAC, ANKRD52, ACVR1B, CNOT4, HIF1AN, GTF2H3, DYRK2, RAN, DCTN5, ISOC1, SHISA2, LLPH, ITGB1, ARHGAP1, ARHGAP35, ANKRD50, RNF34, DNAJC10, ANKH, CSDE1, YOD1, SPIB, PURA, TRIM65, QRFPR, ALDH9A1, MAPKAPK5, BCAS4, MED18, ACER2, AKTIP, ZBTB4, WDR33, FRMD6, MTMR9, CKAP2, NCAPD2, BRMS1L, GAK, TADA2B, TOPORS, NUP98, GNAS, WDR1, SRCAP, ORAI2, STX4, LIMK1, NCOA3, CLIP4, TMEM267, EMSY, ADAR, VPS53, NEFH, PIK3AP1, TNFRSF10B, MED17, TP53, CIT, CDC37L1, SERF2, SQSTM1, CAMTA1, ARL1, HMBOX1, CABLES1, MYL6, PKD2, SACS, TENT4B, CYB5A, BMP8B, MYO1D, NSD2, ASB1, SPOPL, PGM2L1, CCP110, CTSS, ARID4B, BTG3, RAP2C, CCDC47, HOXD11, SERF1B, RNF115, REEP5, MKNK2, MTF1, PKMYT1, MIER2, LRIF1, HMGCL, VPS50, ERGIC2, CYCS, DNTTIP2, FAM91A1, GTF2IRD2B, ZNF706, ZNF785, LIAS, TNRC6B, ELK3, TMBIM6, PRKACB, ZNF681, CASP2, CBFA2T2, SLC25A46, NEK8, CWF19L1, FAM199X, BCL2L2, TMOD3, SMAD7, PDSS1, RRAS2, FHIP2A, TLCD3A, MSMO1, CCND1, SPRED1, POLR3G, SEC16A, GIGYF1, PAFAH1B1, N4BP2L2, MXI1, PIWIL2, ESR2, HNRNPL, DNAAF10, THEM4, RUNDC1, FHDC1, SAMD12, SMAD4, MFSD8, CYLD, BAGE5, ZBTB7A, USP46, KLF3, YTHDC1, LPGAT1, MAPRE3, UGCG, TGOLN2, TBC1D17, UQCRFS1, ZNF347, EIF4G2, GPR157, CEP104, NUP35, NKIRAS1, KCNK6, LEPROT, TMEM167A, PLAGL2, CCDC6, FBXL5, CNOT7, YWHAZ, OCIAD1, MYLIP, F2RL1, CEP57, SMG7, MLLT1, PTGIS, ABCA1, AGO3, ZMYM1, METTL8, RNPS1, PLEKHM1, ISCA2, BTF3L4, E2F2, ZNF597, KRT10, EOMES, ZNF264, SERINC1, MDM2, RPL14, NFATC2IP, HSPA4L, KIF5C, PIGO, STK11IP, PFKP, EGLN3, SBSN, RAB3IP, PTGER4, ZNF12, RPS6KA5, GDF11, ANKIB1, ORAI1, DNM1L, VPS13C, RPA2, ITPKB, ANKRD12, IRAK4, F3, C17orf75, UNK, MORC1, ZNF93, SESN3, LGSN, MPPE1, EIF5A2, PIP4K2A, ZFYVE9, BKGD, NIN, NR2F6, DCAF8, A1CF, TRPC4AP, DEGS1, TNFRSF10A, SHTN1, ZNF805, ERO1A, CCDC30, ENTPD7, PEA15, HMGB1, NNT, PDHB, SETD2, ZBTB6, SEMA4B, RESF1, FBXO21, SUSD6, ABHD2, SLC28A1, ZNF180, NR2C2, MAVS, PON2, GON4L, STK40, RAB12, TRRAP, MAP3K3, KPNA2, ABI2, IFNAR2, USP3, FYN, YES1, CAPZA2, KIAA0513, DCTN6, SKI, ELK4, ZNF107, ABHD18, GRAMD1A, FOXRED2, FMNL2, CRCP, C2orf69, PEAK1, MAP3K2, SREK1IP1, MMP2, IPO7, ENPP5, EEF1A1, RBM20, FAAP24, EIF4H, POLM, NIBAN1, C3orf38, ABHD15, RBL1, RPF2, ZNF174, RNASEH1, PRNP, DCPH1, DNAJB6, BRI3BP, THAP6, BCL2L11, SUMF1, DDX5, TMEM242, TRIM8, DDI2, SMIM13, BSCL2, NHLRC3, ELOVL6, HBP1, TNNI1, TMPO, ZNF780A, ZNF652, RFXAP, PSMA3, PRXL2A, PFKFB2, POLR3F, ZNF786, TXK, UBE2Q2, EFCAB11, SYNJ2BP, ZRANB1, NME6, ZNF70, FAM117B, GATAD1, RPL17, RRM2, PPP6R3, MAP3K14, NPLOC4, MARCHF6, TRIM37, SLC10A7, TRIP12, NRIP3, TMX3, CASP7, STAC2, SLC9A1, PCLAF, DENND5B, ZNF598, RGMB, HIP1, ATXN1, BTG2, TXNRD2, CDK5R2, EIF4A2, MCL1, HECA, ANKRD40CL, FOXJ2, KLF10, CRK, ASB16, MAPK1, SLK, GRK3, CHAF1A, CCDC71L, ZC3H18, SLAIN2, TSG101, CD47, CDIPT, PRIM1, ZMAT3, TIPE1, OTUD4, SEMA7A, CAPRIN2, SLC2A4, CD34, MKRN1, IER3, CBX1, PTP4A2, RPL18, DSTYK, LIN7B, FNBP1, FBXO48, YIPF4, ANKRD33B, CCL5, OLAH, TBC1D9, DAP3, ZNF35, SMOC1, ARL13B, WEE1, KMT2D, THADA, SESN2, KIF6, RPL21, DSPP, F2R, XIAP, BMPR2, ACAP2, INSIG1, ZBTB7B, AGMAT, ULK1, LSM3, PPP3R1, SSX7, RRN3, LAMC1, POFUT1, SLC7A11, ACTR2, FAM222B, PURB, RBBP7, TCF4, SPEN, KLHL20, CES2, CAV1, CNOT6, ARHGEF7, CLIC4, SUCO, ARSJ, C1orf50, RAPGEF4, BICD2, NARS1, KIF23, RPP30, VEGFA, WWC1, IFNAR1, ZNF202, SNTB2, BMP2, CAPN15, LPAR2, TSPAN6, TMEM123, INPP5F, GNPDA2, QSOX1, GOLGA1, CLEC12B, RORA, E2F5, SLC1A5, KLHL36, RSRP1, ZNF578, RTN2, DCBLD2, N4BP1, PDZD11, SOCS5, C9orf40, REEP3, LRRC59, DDX17, MLXIP, TPM4, KLHL15, CEP43, NIPA1, ERAP1, TRIB2, PRKCB, SERF1A, TNRC6A, TCEAL1, NUFIP2, TPK1, CFL2, TBL1XR1, FAS, UBC, CRY2, GNB5, CCDC137, SEC23A, SORCS2, KCNJ8, CEP97, DRAXIN, GPRIN3, SGPL1, GOLGA2, PRR14L, ABTB2, CROT, RACGAP1, SKIL, ZNF800, TMEM67, MAP7, RAB30, APLP2, ELOC, TCF7L2, DNAJC28, ITGA2, TP53INP1, FCHO2, MYC, PLS1, GAB1, CPS1, ITCH, SLC35F6, FAHD1

Column: Table_8.xlsx-hsa-miR-106b-5p-71_Autism_risk_genes
Caption: (Supplementary Materials 7–9), and miR-92a-3p has the most target ASD risk genes (Table 1, **Supplementary Material 8**)  Click here for additional data file
Genes (71): RAPGEF4, KDM6B, SRCAP, AGO3, KATNAL1, ESR2, SPEN, DDX23, KAT2B, ZFYVE26, MTR, WAC, APC, MCC, RORA, KANSL1, GNAS, TCF7L2, RNPS1, TRIM32, RLIM, TRRAP, DPYSL2, PTEN, CADM2, PRKCB, CAMTA1, SIK1, MAPK1, TCF4, SETD2, NSD2, MECP2, APP, DCUN1D1, OCRL, SON, TSC1, TET3, WNK3, CSDE1, POLR3A, SKI, SMAD4, PAFAH1B1, DNM1L, KIAA0232, LIN7B, UBR5, KIF5C, TMEM134, TRIP12, LDLR, KCNB1, KMT5B, TBL1XR1, DCTN5, NIPA1, REEP3, MYH9, TNRC6B, NFIB, HUWE1, KCND3, GLO1, ELAVL2, EMSY, AGO1, MTF1, GIGYF1, HNRNPR
